Gene lists read by software from the paper's tables and supplementary files (Rummagene). Names were converted to human gene symbols, whatever the organism studied; row order is not kept.

Genes (36): ABCB1, ABCC3, ABCC4, ABCC5, ABCG2, CDA, CES1, CES2, CYP2A6, DHFR, DPYD, DPYS, ENOSF1, ERCC2, FPGS, GGH, MTHFR, PPAT, RRM1, RRM2, SLC22A7, SLC29A1, SMUG1, TDG, TK1, TP53, TYMP, TYMS, UCK1, UCK2, UGT1A1, UMPS, UPB1, UPP1, UPP2, XRCC3
Column: genes-16-00592.nxml-Table_A1-Gene

Genes (17): ABCB1, ABCC3, ABCC4, ABCG2, CES1, DPYD, ENOSF1, ERCC2, FPGS, PPAT, RRM1, SLC22A7, TK1, TYMS, UCK2, UGT1A1, XRCC3
Column: genes-16-00592.nxml-Table_3-Genes

Paper: PMC12110867
